Source: Rummagene, which extracts columns of genes from supplementary tables. Genes are given as human symbols even where the study used another organism, and not in the table's order.

Genes (762): A4GALT, ABCC9, ABCG1, ABTB3, ACTN1, ADA2, ADAMTS16, ADAMTS2, ADAMTS3, ADAMTS5, ADAMTSL3, ADAMTSL4, ADARB1, ADARB2, ADCY9, ADGRL2, ADH1C, ADM, ADM2, ADRA1A, ADRA2C, AGTR2, AHNAK, AIMP2, AKAP7, AKNA, ALCAM, ALDH1A3, ALDH3A2, ALDH5A1, AMPD3, ANGPT1, ANGPTL2, ANKH, ANKRD9, ANLN, ANO3, ANO6, ANOS1, AOX1, APCDD1, APOD, AR, ARHGAP11A, ARHGAP20, ARHGAP29, ARHGAP9, ARHGEF2, ARL5B, ARRDC3, ASF1B, ASNS, ASPH, ASPM, ASPN, ATAD2, ATF3, ATF5, ATL2, ATP11B, ATP1A2, ATP1B1, ATP1B3, ATP2B4, ATP2C1, AURKB, AVPR1A, AXL, B4GALT1, BAALC, BANP, BHLHE40, BICC1, BIRC5, BMAL2, BMP3, BMPR2, BPI, BRIP1, BUB1, BUB1B, C11orf96, C19orf38, C1QTNF12, C1QTNF2, C1orf226, C5orf15, C6, C7, CA9, CABLES1, CACNA1G, CACNA2D1, CALCRL, CARD9, CARS1, CARTPT, CBLN2, CCDC3, CCDC85C, CCN1, CCN3, CCNB1, CCNB2, CD109, CDC20, CDC25C, CDC42EP3, CDC50A, CDCA8, CDH23, CDH5, CDH8, CDIP1, CDK1, CDON, CEBPB, CEBPD, CENATAC, CENPA, CENPE, CENPF, CENPH, CENPK, CEP55, CFAP276, CFAP61, CHAC1, CHKA, CHMP1B, CHODL, CHRNB3, CHST1, CIP2A, CIT, CKAP2L, CLEC1A, CLEC7A, CLIC2, CLMP, CNTN1, CNTN2, CNTNAP4, COL11A1, COL12A1, COL13A1, COL25A1, COL26A1, COL2A1, COL3A1, COL5A2, COL8A1, COL8A2, COL9A1, CORIN, COXFA4L2, CPT1A, CREB3L2, CREM, CTSO, CTSZ, CYFIP2, CYP1B1, CYP3A4, CYRIA, CYSLTR1, CYYR1, DAAM2, DCHS2, DDAH1, DDIT3, DEPDC1, DES, DHRS3, DIAPH3, DKK2, DLGAP5, DMD, DNASE1L3, DPY19L1, DPY19L4, DPYSL3, DSE, DTX1, DUSP1, E2F7, E2F8, ECEL1, ECM2, EDEM3, EDIL3, EEPD1, EGFL6, EGFR, EIF4EBP1, ELL2, ELN, ELOVL2, EMILIN3, ENPP6, ENTPD2, EPDR1, EPHA3, EPHA4, EPHA6, EPHA7, EPHB3, ERAP1, ERAP2, ERBB2, ERCC6L, ERICH2, ESPL1, ETV5, EVA1C, EXOC6B, EXOSC6, F11, FABP3, FABP7, FAM149A, FAM20A, FANCI, FAP, FAT1, FAT4, FBLIM1, FBLL1, FBLN5, FBN2, FBN3, FGD5, FGF10, FGL2, FILIP1, FLNB, FLRT3, FMN1, FMNL1, FMO1, FNDC5, FOLH1, FOSL2, FOXM1, FOXP2, FOXP4, FREM1, FSTL1, FSTL5, FTH1, FTL, FXYD5, FYN, FZD1, FZD10, G6PD, GALNT15, GAS7, GASK1A, GDF10, GDF15, GEM, GIPC3, GLI1, GLIS2, GLIS3, GNAI1, GOLIM4, GPC5, GPC6, GPCPD1, GPHA2, GPLD1, GPR149, GPR26, GPR35, GPT2, GRHL3, GRIK1, GRIK2, GTPBP2, GTSE1, GUCY1A1, GUCY1B1, GXYLT1, GYS2, HABP4, HAVCR2, HDAC9, HES6, HHIPL1, HHIPL2, HJURP, HLA-DRB1, HMCN1, HMGA2, HMMR, HMOX1, HROB, HS1BP3, HS2ST1, HS3ST1, HSF4, HTR6, HTRA3, IER5L, IFRD1, IGFBP6, IGSF5, IL11RA, IL17RB, IL27, IL34, IL6R, IL6ST, INMT, IQGAP3, IRAG1, IRF4, IRF8, ITGAV, ITGB1, ITGB3, ITIH2, ITM2A, ITPK1, JAM3, KAZALD1, KCNA1, KCNB2, KCND2, KCNG1, KCNJ2, KCNJ9, KCNK18, KCNK5, KCNMA1, KCNN1, KCNS1, KCNU1, KERA, KHDRBS2, KIAA0040, KIAA1210, KIAA1549L, KIAA1755, KIF11, KIF15, KIF18B, KIF20A, KIF20B, KIF22, KIF23, KIF2C, KIF4A, KIFC1, KLF2, KLF5, KLHL29, KLHL5, KLLN, KNL1, KSR1, L3MBTL4, LAMA1, LBP, LBR, LCNL1, LEPR, LGI1, LGI4, LIFR, LINGO2, LMBRD2, LMO7, LNPEP, LNX1, LOC102724428, LOC441239, LONP1, LONRF1, LOX, LRP1B, LRP5, LRRC32, LRRTM3, LSP1, LTBP1, LTBP2, LUM, MACROD2, MAFB, MANEA, MAP3K5, MATN2, MDFIC, MEGF6, MELK, MEOX2, MET, METTL24, MGAT5, MICAL2, MIOX, MKI67, MLANA, MLIP, MMP10, MMP16, MOCOS, MOV10L1, MPPED1, MPPED2, MPZL2, MR1, MRGPRF, MRLN, MROH2B, MSRB3, MT1X, MTNR1A, MTUS1, MXRA5, MYLK, MYLK4, MYO3A, MYOF, MYOZ3, NAALADL2, NAT16, NCAM1, NCAM2, NCAPG, NCAPG2, NCAPH, NDC80, NDST3, NEDD9, NEFM, NEIL3, NEK2, NEU4, NFE2L2, NGFR, NIBAN1, NIPAL2, NKAIN3, NKD1, NLGN1, NMRK1, NPAS2, NPIPB11, NPIPB4, NPIPB5, NPL, NPNT, NPPC, NPR1, NPY5R, NQO1, NRIP3, NTN1, NUF2, NUPR1, NUSAP1, NXPH4, ODC1, OGDHL, OLFM3, OLFML1, OLFML2B, OMD, OPRM1, OR51E1, OR51E2, OSGIN1, OXCT1, P4HA3, PACSIN1, PANX2, PBK, PC, PCBP3, PCDH11X, PCDH11Y, PCDH17, PCDH18, PCDHA12, PCDHGC3, PCDHGC4, PCK2, PCLO, PDE10A, PDE5A, PDE6A, PDX1, PELI2, PENK, PFKFB3, PHACTR3, PHLDA1, PHTF2, PI15, PIGK, PIK3C2B, PIM3, PLA2G2A, PLA2G3, PLA2G4A, PLBD1, PLCXD3, PLEKHA6, PLEKHH1, PLEKHH2, PLK4, PLOD2, PLTP, PLXNA2, PLXNA4, PLXNC1, PMAIP1, POGLUT3, PPARGC1A, PPDPFL, PPFIBP1, PPP1R1B, PRC1, PRDM11, PRELP, PRMT8, PRR11, PRR5L, PRRG1, PRSS23, PRSS35, PSPH, PTGDR, PTGER4, PTGIS, PTHLH, PTPRK, PTPRR, PTX3, PWWP3B, RACGAP1, RALYL, RAP1GAP, RAPGEF5, RARB, RARRES1, RASGRF2, RASGRP2, RASL10B, RASSF10, RASSF2, RAX2, RCAN2, RECK, REEP1, RELL2, RET, RGS16, RGS20, RGS9, RIMS4, RNF187, RNF217, RORB, RPH3A, RRM2, RSPO3, RTKN2, SALL1, SAMD11, SAMD4A, SAPCD2, SARS1, SASH1, SCARA5, SCARF1, SCN10A, SCN11A, SCN2A, SCN3A, SCN4B, SCN7A, SCN9A, SCUBE1, SDC2, SEMA3C, SEMA3D, SEMA3E, SEMA6D, SERPINA3, SERPIND1, SESN2, SFMBT2, SFRP2, SFRP4, SGCD, SGIP1, SGK1, SGMS2, SGO1, SGO2, SH3BGR, SH3PXD2B, SHISA2, SHMT2, SIK1, SIPA1L1, SIRAL2, SKA3, SLC12A2, SLC16A4, SLC16A5, SLC16A7, SLC16A9, SLC22A3, SLC22A8, SLC23A2, SLC25A21, SLC26A2, SLC26A7, SLC29A1, SLC30A10, SLC30A3, SLC35F5, SLC35G1, SLC38A2, SLC38A4, SLC38A8, SLC39A10, SLC3A2, SLC44A1, SLC44A4, SLC44A5, SLC47A1, SLC4A10, SLC4A4, SLC5A6, SLC6A1, SLC6A11, SLC6A4, SLC7A11, SLC7A2, SLC9B2, SLIT1, SLIT2, SLIT3, SLITRK3, SLITRK5, SMC2, SMC4, SMIM32, SMOC2, SNCB, SOCS1, SOD3, SORL1, SPARCL1, SPC24, SPC25, SPCS3, SPHK1, SPHKAP, SPOCK3, SPX, SQLE, SQSTM1, SRL, SSPN, SSTR2, STARD8, STAT5A, STC2, STX3, STXBP6, SULF1, SULT1B1, SULT1E1, SVEP1, SYDE2, SYNC, SYNPO, SYT15, SYT15B, TACC3, TARP, TBXAS1, TCF19, TCIM, TCN1, TENM2, TENM3, TENT5A, TFAP2A, TGFB2, TGFB3, TGFBR2, TGM2, THSD4, TIMP3, TJP2, TK1, TMED5, TMEFF2, TMEM106B, TMEM119, TMEM131L, TMEM150C, TMEM217, TMEM233, TMT1A, TMTC1, TMX4, TNFAIP3, TNFSF10, TNN, TOP2A, TOX3, TPPP, TPX2, TRABD2B, TRIM49B, TRIM6, TRIM67, TRPC5, TRPC7, TRPM1, TTC34, TTK, TTLL7, TTYH2, TWF2, TWSG1, TXNDC16, TXNIP, TYMS, UBE2C, UFL1, ULBP1, UPK1B, VASN, VEGFA, VLDLR, VOPP1, VSIG10L2, VSTM4, WNT16, WNT4, WWP1, XK, ZBED5, ZBTB7C, ZDHHC11, ZDHHC11B, ZDHHC15, ZFP36L2, ZNF385B, ZNF875, ZPLD1
Column: jad-98-jad231391-s002.xlsx-SuppTable4-Supplementary_Table_4_List_of_817_differentially_expressed_genes_DEGs_between_DMSO_and_100_µM_sildenafil_treated_group

Paper: PMC10977448
